Paper: PMC5095046
Source: Rummagene, which extracts columns of genes from supplementary tables. Genes are given as human symbols even where the study used another organism, and not in the table's order.

Column: oncotarget-07-36885.nxml--Pathway_database
Caption: significant pathways, we summarized information on such genes and their corresponding eSNPs in Table **4**  Genes and eSNPs in significant pathways identified in main analysis&KEGGCYCSFZD3FZD8MAPK9SMAD3SOS1Regulation of Actin CytoskeletonARHGEF7BAIAP2C3orf10CYFIP2FGFR4GNA12ITGA2ITGAXMYL2PAK2TIAM1VAV3VCLBasal Cell CarcinomaGODFFBGO0006997PMLBioCartaRAC1RALGDStcrPathwayNFATC2NFATC3PIK3R1nkcellsPathwayPTK2BSYKPyk2Pathway
Genes (28): ARHGEF7, BAIAP2, BRK1, CYCS, CYFIP2, DFFB, FGFR4, FZD3, FZD8, GNA12, ITGA2, ITGAX, MAPK9, MYL2, NFATC2, NFATC3, PAK2, PIK3R1, PML, PTK2B, RAC1, RALGDS, SMAD3, SOS1, SYK, TIAM1, VAV3, VCL
